Gene lists read by software from the paper's tables and supplementary files (Rummagene). Names were converted to human gene symbols, whatever the organism studied; row order is not kept.

Genes (22): GATA3 ESRP1 VAMP8 CLDN3 ESR1 MELK MYC RAD17 GRB7 NUF2 DDIT4 VIM MAPT CEP55 TMEM45B NAT1 SH2B3 FGFR4 BIRC5 PTTG1 EVI2A BAG1
Column: mmc3.xls-Signature_IDB-01R_vs_01S-Gene_ID
Caption: breast cancer (e.g., CD24). Raw gene expression data and signatures can be found in **Table S2**  Table S2. Gene Expression Signatures and Raw Data, Related to Figures 2, 6, and S6

Genes (29): CDH3 DDR1 SLC16A3 KRT17 CXXC5 KRT19 SFRP1 VEGFA EGFR MAPT KRT5 KRT8 BAG1 ADM DSP CLDN3 CLDN4 CRYAB RAB25 MIA ANGPTL4 SPINT1 SPINT2 ZEB1 CLDN7 LHFPL6 KRT14 JUP NDRG1
Column: mmc3.xls-Sign_IDB-01R_CD49f_pos_vs_neg-GeneID
Caption: breast cancer (e.g., CD24). Raw gene expression data and signatures can be found in **Table S2**  Table S2. Gene Expression Signatures and Raw Data, Related to Figures 2, 6, and S6

Genes (76): AXL MAPT CDC20 CXXC5 NAT1 JUP CCNB1 CLDN3 CENPF RRM2 ERBB4 ERBB3 CEP55 ORC6 PIK3CA DDIT4 SLC16A3 KRT8 TMEM158 NDC80 SH2B3 ACTR3B CLDN4 MYC PTEN KRT17 GATA3 ERBB2 FBN1 TYMS RAB25 ESRP1 BCL2 RRAGD ADM SPINT2 KRT5 KRT19 SPINT1 KRT14 NUF2 CRYAB UBE2T GRHL2 DDR1 MMP11 BAG1 EMP3 ZEB1 NDRG1 FLVCR2 MPP1 EXO1 FOXA1 GPR160 CDC6 ESR1 EVI2A BIRC5 FABP5 SFRP1 EGFR BLVRA ANGPTL4 KIF2C DSP CLDN7 CD24 VEGFA MIA UCHL1 UBE2C CDH3 VAMP8 FGFR4 MLPH
Column: mmc3.xls-Sign_IDB-01S_CD49f_pos_vs_neg-Gene_ID
Caption: breast cancer (e.g., CD24). Raw gene expression data and signatures can be found in **Table S2**  Table S2. Gene Expression Signatures and Raw Data, Related to Figures 2, 6, and S6

Genes (104): KRT19 F11R PTEN CLDN4 NDRG1 KIF2C ANGPTL4 PHGDH KRT17 DSP RRM2 MYBL2 PNP NDC80 PTTG1 CLDN7 FOXA1 ZEB1 TMEM45B P3H1 RB1 CDC6 NAT1 MAPT KRT5 ERBB4 CXXC5 MLPH MYC TMEM158 ESRP1 GPR160 SLC16A3 BCL2 BLVRA GNG11 TYMS VEGFA MDM2 MMP11 SLC39A6 MIA NUF2 ERBB3 UBE2C BIRC5 PLOD1 MELK ORC6 RRAGD CD24 PIK3CA SPINT2 FBN1 RAD17 SPINT1 CENPF EMP3 EXO1 KRT14 ACTR3B MPP1 CRYAB ESR1 PGR LHFPL6 CAV1 FOXC1 KRT8 GATA3 NT5E CDH3 VIM ANLN GRB7 MET ERBB2 AXL VAMP8 GRHL2 SFRP1 UBE2T NECTIN3 BAG1 FGFR4 EGFR FABP5 ADM CEP55 FLVCR2 EPCAM MKI67 GAL JUP CCNB1 DDIT4 DDR1 EVI2A UCHL1 SH2B3 RAB25 CLDN3 CDC20 RAD50
Column: mmc3.xls-105_genes_Fig_S6A-CCNE1
Caption: breast cancer (e.g., CD24). Raw gene expression data and signatures can be found in **Table S2**  Table S2. Gene Expression Signatures and Raw Data, Related to Figures 2, 6, and S6

Genes (35): CLDN7 JUP PLOD1 EPCAM NDRG1 SLC39A6 SLC16A3 PGR MYBL2 F11R CXXC5 CLDN3 CLDN4 ZEB1 GRB7 SPINT2 VEGFA GAL KRT19 KRT17 SPINT1 VIM DDR1 CDH3 ANGPTL4 DSP KRT14 EGFR RAD50 LHFPL6 RAB25 GNG11 MAPT CEP55 PTEN
Column: mmc3.xls-01R_CD49f_pos_vs_01S_CD49f_pos-Gene_ID
Caption: breast cancer (e.g., CD24). Raw gene expression data and signatures can be found in **Table S2**  Table S2. Gene Expression Signatures and Raw Data, Related to Figures 2, 6, and S6

Genes (110): PTEN CCNE1 BAG1 TMEM158 MIA VEGFA RRM2 RB1 MMP11 MPP1 CRYAB EPCAM SLC16A3 PNP MYBL2 MYC SH2B3 ERBB3 ERBB2 CAV1 FLVCR2 MLPH KRT14 RAB25 F11R PLOD1 FGFR4 CXXC5 UBE2T MRPL19 SPINT2 DDR1 RAD17 VAMP8 CLDN4 BLVRA EVI2A PHGDH MAPT RRAGD ACTR3B PGR GRHL2 LHFPL6 CLDN7 UCHL1 SF3A1 MELK ERBB4 GNG11 GRB7 SFRP1 P3H1 EMP3 EXO1 CDH3 GATA3 RPLP0 CENPF PIK3CA ANGPTL4 UBE2C MKI67 MDM2 NAT1 KRT19 FOXC1 KRT8 CEP55 MET NDC80 DDIT4 NDRG1 GAL CDC20 KIF2C JUP TMEM45B SLC39A6 BCL2 SPINT1 EGFR CCNB1 ZEB1 ADM BIRC5 RAD50 ACTB ANLN GPR160 FBN1 CLDN3 NUF2 NT5E CD24 VIM FABP5 PSMC4 ORC6 FOXA1 AXL KRT5 PTTG1 TYMS DSP NECTIN3 ESRP1 ESR1 KRT17 CDC6
Column: mmc3.xls-RAW_DATA-Unnamed_1
Caption: breast cancer (e.g., CD24). Raw gene expression data and signatures can be found in **Table S2**  Table S2. Gene Expression Signatures and Raw Data, Related to Figures 2, 6, and S6

Paper: PMC5425727
